Paper: PMC10734338
Source: Rummagene, which extracts columns of genes from supplementary tables. Genes are given as human symbols even where the study used another organism, and not in the table's order.

Column: sj-docx-1-tct-10.1177_15330338231218163.docx-0-Gene_markers
Caption: sj-docx-1-tct-10.1177_15330338231218163 - Supplemental material for COLEC12 Promotes Tumor Progression and Is Correlated With Poor Prognosis in Gastric Cancer  Click here for additional data file
Genes (43): BCL6, CCL2, CCR7, CCR8, CD163, CD19, CD2, CD3D, CD3E, CD68, CD79A, CD86, CD8A, CD8B, CTLA4, FOXP3, GATA3, GZMB, HLA-DPA1, HLA-DPB1, HLA-DQB1, HLA-DRA, IL10, IL13, IL17A, IL21, IRF5, KIR2DL1, KIR2DL3, KIR2DL4, KIR2DS4, KIR3DL1, KIR3DL2, KIR3DL3, LAG3, MS4A4A, STAT1, STAT3, STAT4, STAT5A, STAT5B, STAT6, VSIG4
